Paper: PMC5862106
Source: Rummagene, which extracts columns of genes from supplementary tables. Genes are given as human symbols even where the study used another organism, and not in the table's order.

Column: EPI4-2-322.nxml--Cluster_2
Caption: The type and the number of detected spikes are shown in Table **2**  The patient individual results of the automated EEG analysis#detecF8TP10T4O1T3FT10F7T6TP9C3T8T7P4P7
Genes (8): C3, CD1A, CD4, F7, F8, SLC10A4, SLC10A7, SLC25A5
